Source: Rummagene, which extracts columns of genes from supplementary tables. Genes are given as human symbols even where the study used another organism, and not in the table's order.

Genes (48): ACACB, ACADM, ACADS, ACSL1, ACSL3, ATP5ME, ATP5MG, ATP5PD, ATP5PO, CD36, COA3, COA6, COA7, COX17, COX20, COX5A, COX5B, COX6C, COX7C, CPT1A, CPT1B, CPT2, DECR1, DLD, DMAC2L, ECI2, HADHA, HADHB, IDH3A, IDH3B, IDH3G, MCAT, MT-ATP6, MT-CO1, MT-CO2, MT-CO3, PLIN3, PLIN4, PRG4, SDHA, SDHB, UQCR10, UQCR11, UQCRB, UQCRC1, UQCRC2, UQCRH, UQCRQ
Column: v1.xml-Extended_Data_Table_2-Protein

Genes (18): AIM2, CASP1, CASP4, CASP8, CD80, CD86, CXCL8, HMGB1, IL18, IL6, NEK7, NFKB1, NFKB2, NLRC4, NLRP3, TLR2, TLR4, TNF
Column: v1.xml-Extended_Data_Table_3-Gene

Paper: PMC11498130
